Source: Rummagene, which extracts columns of genes from supplementary tables. Genes are given as human symbols even where the study used another organism, and not in the table's order.

Genes (7): GPRC5D, DLL3, TNFRSF17, STEAP1, PMEL, CD19, PRAME
Column: KMAB_17_2531223.nxml-Table_1-Tumor_target

Paper: PMC12258164
